Gene lists read by software from the paper's tables and supplementary files (Rummagene). Names were converted to human gene symbols, whatever the organism studied; row order is not kept.

Genes (18): AICDA, ATM, BCL11B, CREBBP, DOCK8, FECH, IFIH1, IL2RG, MYH7, PIK3R1, PRF1, PSTPIP1, RANBP2, SATB1, SCN5A, STAT3, XIAP, ZNFX1
Column: fped-11-1183891.pdf-3-Cardiology

Genes (17): ARID1A, ARX, DMD, DYNC1H1, GAD1, KCNQ2, NEK10, PCDH19, PHKA1, PKD1, PTRH2, SCN2A, SCN3A, SORD, SPAG1, TMEM222, WWOX
Column: fped-11-1183891.pdf-3-Nephropathy

Genes (19): ARID2, CA5A, CHD7, EYA1, FTCD, KDM6A, KMT2D, LRSAM1, MECP2, MOCS2, NALCN, NFIX, PACS1, PDHX, SERPINA1, SLC52A2, TRIO, TRNT1, TWIST1
Column: fped-11-1183891.pdf-3-Syndromology

Genes (38): AICDA, ARID1A, ARID2, ARX, ATM, CA5A, CHD7, DOCK8, DYNC1H1, EYA1, FECH, FTCD, KMT2D, LRSAM1, MECP2, MOCS2, NEK10, NFIX, PACS1, PDHX, PHKA1, PIK3R1, PRDM15, PRF1, PSTPIP1, PTRH2, RANBP2, SATB1, SCN2A, SCN3A, SCN5A, SLC52A2, SORD, STAT1, TMEM222, TRIO, XIAP, ZNFX1
Column: Datasheet1.xlsx-Table_1_pV_lpV_variants-Gene

Genes (22): BBS1, CACNA1A, CDCA5, CSF2RB, EIF2AK4, FICD, FLNA, FLNC, FTCD, GFM1, KCNT1, MEFV, NHEJ1, NLRP12, PRF1, RARS1, RYR2, THOC2, TNFRSF13B, TRIM32, ZC4H2, ZNF423
Column: Datasheet1.xlsx-Table_2_VUS_variants-Gene

Paper: PMC10238563
